Paper: PMC10746608 (part 10 of 37)
Source: Rummagene, which extracts columns of genes from supplementary tables. Genes are given as human symbols even where the study used another organism, and not in the table's order.

Column: 427_2023_709_MOESM4_ESM.xlsx-KLF4_Targets_Enrichment-Unnamed_271
Caption: goal, we first performed enrichment analyses on the lists of the known targets of **4**  Supplemental data file 4. GO analyses of TFs KLF4, MITF, NR3C1, and SOX2. (XLSX 2673 kb)
Genes (11): CYB5B, DUT, EIF3E, EIF4H, NCK2, RAB5A, RABGGTB, RPS3A, SAP18, TP73, ZNF777

Column: 427_2023_709_MOESM4_ESM.xlsx-KLF4_Targets_Enrichment-Unnamed_272
Caption: goal, we first performed enrichment analyses on the lists of the known targets of **4**  Supplemental data file 4. GO analyses of TFs KLF4, MITF, NR3C1, and SOX2. (XLSX 2673 kb)
Genes (11): ARID1A, CNBP, CYB5A, DPPA4, EFHD2, EIF4A2, FYN, INTS12, POLR2E, RNF185, SP7

Column: 427_2023_709_MOESM4_ESM.xlsx-KLF4_Targets_Enrichment-Unnamed_273
Caption: goal, we first performed enrichment analyses on the lists of the known targets of **4**  Supplemental data file 4. GO analyses of TFs KLF4, MITF, NR3C1, and SOX2. (XLSX 2673 kb)
Genes (10): COX7B, DUT, EIF4A1, NFE2L2, NUP43, PRLHR, TFDP2, TXNRD1, YWHAZ, ZNF655

Column: 427_2023_709_MOESM4_ESM.xlsx-KLF4_Targets_Enrichment-Unnamed_274
Caption: goal, we first performed enrichment analyses on the lists of the known targets of **4**  Supplemental data file 4. GO analyses of TFs KLF4, MITF, NR3C1, and SOX2. (XLSX 2673 kb)
Genes (11): B4GALT3, CCNA2, CITED2, E2F4, FCGR1A, MNAT1, NDUFA7, PRKG2, PTPN12, SPON1, THRAP3

Column: 427_2023_709_MOESM4_ESM.xlsx-KLF4_Targets_Enrichment-Unnamed_275
Caption: goal, we first performed enrichment analyses on the lists of the known targets of **4**  Supplemental data file 4. GO analyses of TFs KLF4, MITF, NR3C1, and SOX2. (XLSX 2673 kb)
Genes (11): BAIAP2, CCNF, CNOT8, COL6A2, E2F5, INTS10, MTA2, PMEPA1, PPM1A, SMOX, ST6GALNAC2

Column: 427_2023_709_MOESM4_ESM.xlsx-KLF4_Targets_Enrichment-Unnamed_276
Caption: goal, we first performed enrichment analyses on the lists of the known targets of **4**  Supplemental data file 4. GO analyses of TFs KLF4, MITF, NR3C1, and SOX2. (XLSX 2673 kb)
Genes (11): AMH, CCP110, COL6A1, COX20, HNRNPA1, MID1IP1, PML, POLR2I, RPTOR, RRM2B, THRA

Column: 427_2023_709_MOESM4_ESM.xlsx-KLF4_Targets_Enrichment-Unnamed_277
Caption: goal, we first performed enrichment analyses on the lists of the known targets of **4**  Supplemental data file 4. GO analyses of TFs KLF4, MITF, NR3C1, and SOX2. (XLSX 2673 kb)
Genes (11): CDC20, MBOAT7, MYH9, P2RX7, PCF11, POLR2I, PRKCSH, PRKG1, RAD9A, TFDP2, WASF2

Column: 427_2023_709_MOESM4_ESM.xlsx-KLF4_Targets_Enrichment-Unnamed_278
Caption: goal, we first performed enrichment analyses on the lists of the known targets of **4**  Supplemental data file 4. GO analyses of TFs KLF4, MITF, NR3C1, and SOX2. (XLSX 2673 kb)
Genes (11): DSG2, DUT, GSK3B, IMPDH2, NCK1, POLR1A, RPS15, SEC11A, TXNRD1, USP32, XPO5

Column: 427_2023_709_MOESM4_ESM.xlsx-KLF4_Targets_Enrichment-Unnamed_279
Caption: goal, we first performed enrichment analyses on the lists of the known targets of **4**  Supplemental data file 4. GO analyses of TFs KLF4, MITF, NR3C1, and SOX2. (XLSX 2673 kb)
Genes (11): EIF4B, ETF1, GOLGA2, HAND2, KDM5B, MBOAT2, MGAT4B, PELP1, PTEN, RRM1, SREBF1

Column: 427_2023_709_MOESM4_ESM.xlsx-KLF4_Targets_Enrichment-Unnamed_280
Caption: goal, we first performed enrichment analyses on the lists of the known targets of **4**  Supplemental data file 4. GO analyses of TFs KLF4, MITF, NR3C1, and SOX2. (XLSX 2673 kb)
Genes (11): ACTR3, ASS1, BIRC5, CNBP, ETFB, ITGA5, MAP4K2, PTPN6, RPS14, THRA, ZNF189

Column: 427_2023_709_MOESM4_ESM.xlsx-KLF4_Targets_Enrichment-Unnamed_281
Caption: goal, we first performed enrichment analyses on the lists of the known targets of **4**  Supplemental data file 4. GO analyses of TFs KLF4, MITF, NR3C1, and SOX2. (XLSX 2673 kb)
Genes (11): CDC73, DHODH, GALNT1, PLEKHG3, SEC13, SOS1, SPON1, SSB, TMEM219, TRIM28, YWHAB

Column: 427_2023_709_MOESM4_ESM.xlsx-KLF4_Targets_Enrichment-Unnamed_282
Caption: goal, we first performed enrichment analyses on the lists of the known targets of **4**  Supplemental data file 4. GO analyses of TFs KLF4, MITF, NR3C1, and SOX2. (XLSX 2673 kb)
Genes (11): ACTR2, ADAMTS4, AHCYL1, ITGA5, PARP1, PTEN, RPL18A, SCN4B, TAF10, VAPA, ZNF184

Column: 427_2023_709_MOESM4_ESM.xlsx-KLF4_Targets_Enrichment-Unnamed_283
Caption: goal, we first performed enrichment analyses on the lists of the known targets of **4**  Supplemental data file 4. GO analyses of TFs KLF4, MITF, NR3C1, and SOX2. (XLSX 2673 kb)
Genes (11): CAMK2B, DOCK1, DPY30, HDAC10, IMPDH2, PLEKHG4, PPP6C, RPS19, TAF10, TOP3A, TXNRD1

Column: 427_2023_709_MOESM4_ESM.xlsx-KLF4_Targets_Enrichment-Unnamed_284
Caption: goal, we first performed enrichment analyses on the lists of the known targets of **4**  Supplemental data file 4. GO analyses of TFs KLF4, MITF, NR3C1, and SOX2. (XLSX 2673 kb)
Genes (11): BAIAP2, CERS1, HDAC5, HSP90AA1, NAGS, SENP5, SLC2A3, TFB2M, TRIM25, WARS2, ZDHHC5

Column: 427_2023_709_MOESM4_ESM.xlsx-KLF4_Targets_Enrichment-Unnamed_285
Caption: goal, we first performed enrichment analyses on the lists of the known targets of **4**  Supplemental data file 4. GO analyses of TFs KLF4, MITF, NR3C1, and SOX2. (XLSX 2673 kb)
Genes (11): CEBPA, GCC2, LONP2, NR2E1, NR5A1, PFKP, PLEKHG2, PML, POLR3B, SENP8, SMARCD1

Column: 427_2023_709_MOESM4_ESM.xlsx-KLF4_Targets_Enrichment-Unnamed_286
Caption: goal, we first performed enrichment analyses on the lists of the known targets of **4**  Supplemental data file 4. GO analyses of TFs KLF4, MITF, NR3C1, and SOX2. (XLSX 2673 kb)
Genes (11): EIF3I, FBXO6, GLTP, KIT, P2RX7, PPP1R12A, PRKAA1, ROCK1, SUMO2, YBX1, ZDHHC3

Column: 427_2023_709_MOESM4_ESM.xlsx-KLF4_Targets_Enrichment-Unnamed_287
Caption: goal, we first performed enrichment analyses on the lists of the known targets of **4**  Supplemental data file 4. GO analyses of TFs KLF4, MITF, NR3C1, and SOX2. (XLSX 2673 kb)
Genes (11): AFF4, CAMK2D, DST, ISCA1, NUP62, REST, ROCK2, RPS15, SGK1, TRIM26, ZNF616

Column: 427_2023_709_MOESM4_ESM.xlsx-KLF4_Targets_Enrichment-Unnamed_288
Caption: goal, we first performed enrichment analyses on the lists of the known targets of **4**  Supplemental data file 4. GO analyses of TFs KLF4, MITF, NR3C1, and SOX2. (XLSX 2673 kb)
Genes (10): AHCYL1, CARM1, CDC73, DNMT3B, FYTTD1, GOLGA2, IMPDH2, ITGA3, SRC, TRIM27

Column: 427_2023_709_MOESM4_ESM.xlsx-KLF4_Targets_Enrichment-Unnamed_289
Caption: goal, we first performed enrichment analyses on the lists of the known targets of **4**  Supplemental data file 4. GO analyses of TFs KLF4, MITF, NR3C1, and SOX2. (XLSX 2673 kb)
Genes (11): ITGA2, LAMA1, LEF1, LPGAT1, MGAT4B, PCNA, PIDD1, PMEPA1, POLR3D, RPS11, RPS14

Column: 427_2023_709_MOESM4_ESM.xlsx-KLF4_Targets_Enrichment-Unnamed_290
Caption: goal, we first performed enrichment analyses on the lists of the known targets of **4**  Supplemental data file 4. GO analyses of TFs KLF4, MITF, NR3C1, and SOX2. (XLSX 2673 kb)
Genes (11): CCNI, CD9, CXXC1, EIF3J, LEF1, PLEKHG5, SATB2, SKP2, TRIM28, USP30, YWHAQ

Column: 427_2023_709_MOESM4_ESM.xlsx-KLF4_Targets_Enrichment-Unnamed_291
Caption: goal, we first performed enrichment analyses on the lists of the known targets of **4**  Supplemental data file 4. GO analyses of TFs KLF4, MITF, NR3C1, and SOX2. (XLSX 2673 kb)
Genes (11): ALG8, CNOT9, COX5A, DLL1, NUP133, PITPNB, PTPN6, RANGAP1, RPL18A, RPL36A, SIN3B

Column: 427_2023_709_MOESM4_ESM.xlsx-KLF4_Targets_Enrichment-Unnamed_292
Caption: goal, we first performed enrichment analyses on the lists of the known targets of **4**  Supplemental data file 4. GO analyses of TFs KLF4, MITF, NR3C1, and SOX2. (XLSX 2673 kb)
Genes (11): ARL4C, CASP6, COG8, CRMP1, HS6ST1, POLR3F, PPP2CA, RPS19, TAF6, THBS1, USP42

Column: 427_2023_709_MOESM4_ESM.xlsx-KLF4_Targets_Enrichment-Unnamed_293
Caption: goal, we first performed enrichment analyses on the lists of the known targets of **4**  Supplemental data file 4. GO analyses of TFs KLF4, MITF, NR3C1, and SOX2. (XLSX 2673 kb)
Genes (11): ACVR1B, AURKB, POLR3G, PPM1A, PPP2CB, PPP2R1A, RAN, RPS15, SNAPC2, ST6GAL1, USP44

Column: 427_2023_709_MOESM4_ESM.xlsx-KLF4_Targets_Enrichment-Unnamed_294
Caption: goal, we first performed enrichment analyses on the lists of the known targets of **4**  Supplemental data file 4. GO analyses of TFs KLF4, MITF, NR3C1, and SOX2. (XLSX 2673 kb)
Genes (10): ALG9, CDC27, DHPS, EIF3E, NTN1, RNF2, RPS14, RXRA, SNAPC3, TFDP2

Column: 427_2023_709_MOESM4_ESM.xlsx-KLF4_Targets_Enrichment-Unnamed_295
Caption: goal, we first performed enrichment analyses on the lists of the known targets of **4**  Supplemental data file 4. GO analyses of TFs KLF4, MITF, NR3C1, and SOX2. (XLSX 2673 kb)
Genes (10): ALG6, DNMT3A, ESRP2, HSPD1, KRT85, MYBL2, NPY, RPL18A, TAF6, TRIM24

Column: 427_2023_709_MOESM4_ESM.xlsx-KLF4_Targets_Enrichment-Unnamed_296
Caption: goal, we first performed enrichment analyses on the lists of the known targets of **4**  Supplemental data file 4. GO analyses of TFs KLF4, MITF, NR3C1, and SOX2. (XLSX 2673 kb)
Genes (10): APOA1, CDC42, ESRP1, FBXO2, FZR1, NKX3-2, POLR3H, RPS19, TBL1X, TRIM25

Column: 427_2023_709_MOESM4_ESM.xlsx-KLF4_Targets_Enrichment-Unnamed_297
Caption: goal, we first performed enrichment analyses on the lists of the known targets of **4**  Supplemental data file 4. GO analyses of TFs KLF4, MITF, NR3C1, and SOX2. (XLSX 2673 kb)
Genes (10): ABLIM2, FLAD1, FOXL2, NSMCE2, POLR2A, RBMX, RCC1, TRAF6, YWHAG, ZNF585A

Column: 427_2023_709_MOESM4_ESM.xlsx-KLF4_Targets_Enrichment-Unnamed_298
Caption: goal, we first performed enrichment analyses on the lists of the known targets of **4**  Supplemental data file 4. GO analyses of TFs KLF4, MITF, NR3C1, and SOX2. (XLSX 2673 kb)
Genes (10): ITGA8, MAPK7, MRPS18B, PPP2R1A, RAD23A, RAN, RANBP2, RBBP4, SNRPD3, YWHAH

Column: 427_2023_709_MOESM4_ESM.xlsx-KLF4_Targets_Enrichment-Unnamed_299
Caption: goal, we first performed enrichment analyses on the lists of the known targets of **4**  Supplemental data file 4. GO analyses of TFs KLF4, MITF, NR3C1, and SOX2. (XLSX 2673 kb)
Genes (9): ABLIM3, ALG3, BIRC5, PDK3, RBBP5, RTN4RL2, SUZ12, TGIF1, TRIM27

Column: 427_2023_709_MOESM4_ESM.xlsx-KLF4_Targets_Enrichment-Unnamed_300
Caption: goal, we first performed enrichment analyses on the lists of the known targets of **4**  Supplemental data file 4. GO analyses of TFs KLF4, MITF, NR3C1, and SOX2. (XLSX 2673 kb)
Genes (8): COG1, DSG2, NPM1, POLR2A, POLR2D, RABGGTB, RPS11, TBP

Column: 427_2023_709_MOESM4_ESM.xlsx-KLF4_Targets_Enrichment-Unnamed_301
Caption: goal, we first performed enrichment analyses on the lists of the known targets of **4**  Supplemental data file 4. GO analyses of TFs KLF4, MITF, NR3C1, and SOX2. (XLSX 2673 kb)
Genes (9): ERBB2, GLUL, ITGA5, NFYB, RANGAP1, RBBP4, SKP2, TGIF2, YOD1

Column: 427_2023_709_MOESM4_ESM.xlsx-KLF4_Targets_Enrichment-Unnamed_302
Caption: goal, we first performed enrichment analyses on the lists of the known targets of **4**  Supplemental data file 4. GO analyses of TFs KLF4, MITF, NR3C1, and SOX2. (XLSX 2673 kb)
Genes (9): ALG8, E2F1, GAD1, MFSD2A, RAD23B, RBBP5, RFC4, RRAGA, SOS1

Column: 427_2023_709_MOESM4_ESM.xlsx-KLF4_Targets_Enrichment-Unnamed_303
Caption: goal, we first performed enrichment analyses on the lists of the known targets of **4**  Supplemental data file 4. GO analyses of TFs KLF4, MITF, NR3C1, and SOX2. (XLSX 2673 kb)
Genes (9): APAF1, CDC34, CPT1A, HDAC5, NFYC, POLR2D, POLR2E, POMGNT1, ST6GAL1

Column: 427_2023_709_MOESM4_ESM.xlsx-KLF4_Targets_Enrichment-Unnamed_304
Caption: goal, we first performed enrichment analyses on the lists of the known targets of **4**  Supplemental data file 4. GO analyses of TFs KLF4, MITF, NR3C1, and SOX2. (XLSX 2673 kb)
Genes (9): ALG9, CD109, DDOST, ERBB2, GAD2, GTF2A1, NCBP2, PHYKPL, RBBP8

Column: 427_2023_709_MOESM4_ESM.xlsx-KLF4_Targets_Enrichment-Unnamed_305
Caption: goal, we first performed enrichment analyses on the lists of the known targets of **4**  Supplemental data file 4. GO analyses of TFs KLF4, MITF, NR3C1, and SOX2. (XLSX 2673 kb)
Genes (9): ALG6, CKAP4, E2F1, E2F4, PRKAA1, RABGGTB, RPA3, SACM1L, XRN2

Column: 427_2023_709_MOESM4_ESM.xlsx-KLF4_Targets_Enrichment-Unnamed_306
Caption: goal, we first performed enrichment analyses on the lists of the known targets of **4**  Supplemental data file 4. GO analyses of TFs KLF4, MITF, NR3C1, and SOX2. (XLSX 2673 kb)
Genes (9): ALG3, ARID1A, CCNA2, E2F5, ENTPD7, LEPROT, POLR2E, TCEA1, TRIM13

Column: 427_2023_709_MOESM4_ESM.xlsx-KLF4_Targets_Enrichment-Unnamed_307
Caption: goal, we first performed enrichment analyses on the lists of the known targets of **4**  Supplemental data file 4. GO analyses of TFs KLF4, MITF, NR3C1, and SOX2. (XLSX 2673 kb)
Genes (9): CTNNB1, FYN, GTF2A2, HLA-G, KDELR3, MTA2, RCN1, SLC51A, YWHAZ

Column: 427_2023_709_MOESM4_ESM.xlsx-KLF4_Targets_Enrichment-Unnamed_308
Caption: goal, we first performed enrichment analyses on the lists of the known targets of **4**  Supplemental data file 4. GO analyses of TFs KLF4, MITF, NR3C1, and SOX2. (XLSX 2673 kb)
Genes (9): CCNA2, CYP27A1, CYP39A1, NCAM1, POLR2I, ROCK1, TP53, UBE2R2, ZFP28

Column: 427_2023_709_MOESM4_ESM.xlsx-KLF4_Targets_Enrichment-Unnamed_309
Caption: goal, we first performed enrichment analyses on the lists of the known targets of **4**  Supplemental data file 4. GO analyses of TFs KLF4, MITF, NR3C1, and SOX2. (XLSX 2673 kb)
Genes (9): CYP27A1, E2F7, KLK1, NEIL3, PPM1A, ROCK2, SLIT2, STEAP3, VGF

Column: 427_2023_709_MOESM4_ESM.xlsx-KLF4_Targets_Enrichment-Unnamed_310
Caption: goal, we first performed enrichment analyses on the lists of the known targets of **4**  Supplemental data file 4. GO analyses of TFs KLF4, MITF, NR3C1, and SOX2. (XLSX 2673 kb)
Genes (9): E2F8, GNPAT, LMAN2L, NUP188, POLR1A, POLR2I, RRM2B, SRC, TLN1

Column: 427_2023_709_MOESM4_ESM.xlsx-KLF4_Targets_Enrichment-Unnamed_311
Caption: goal, we first performed enrichment analyses on the lists of the known targets of **4**  Supplemental data file 4. GO analyses of TFs KLF4, MITF, NR3C1, and SOX2. (XLSX 2673 kb)
Genes (9): CXXC1, DCUN1D3, NUP50, SPAG9, TACO1, TFDP2, TP53, TRIB3, ZNF189

Column: 427_2023_709_MOESM4_ESM.xlsx-KLF4_Targets_Enrichment-Unnamed_312
Caption: goal, we first performed enrichment analyses on the lists of the known targets of **4**  Supplemental data file 4. GO analyses of TFs KLF4, MITF, NR3C1, and SOX2. (XLSX 2673 kb)
Genes (9): ALDH7A1, CBLL1, CXXC4, LGI4, LHB, POLR1A, PRDM1, TRAF6, ZNF184

Column: 427_2023_709_MOESM4_ESM.xlsx-KLF4_Targets_Enrichment-Unnamed_313
Caption: goal, we first performed enrichment analyses on the lists of the known targets of **4**  Supplemental data file 4. GO analyses of TFs KLF4, MITF, NR3C1, and SOX2. (XLSX 2673 kb)
Genes (9): CCND2, CTR9, HAND2, LIMK1, LRP6, MGA, PEX5, RTEL1, SLC22A5

Column: 427_2023_709_MOESM4_ESM.xlsx-KLF4_Targets_Enrichment-Unnamed_314
Caption: goal, we first performed enrichment analyses on the lists of the known targets of **4**  Supplemental data file 4. GO analyses of TFs KLF4, MITF, NR3C1, and SOX2. (XLSX 2673 kb)
Genes (8): BIRC5, CCND1, CDC42, DCUN1D2, LAMB1, SDC4, SLC22A5, TAF10

Column: 427_2023_709_MOESM4_ESM.xlsx-KLF4_Targets_Enrichment-Unnamed_315
Caption: goal, we first performed enrichment analyses on the lists of the known targets of **4**  Supplemental data file 4. GO analyses of TFs KLF4, MITF, NR3C1, and SOX2. (XLSX 2673 kb)
Genes (9): APH1A, DNAJB1, KLF4, MPZ, MVD, SDC3, SDC4, TMEM219, TXNRD1

Column: 427_2023_709_MOESM4_ESM.xlsx-KLF4_Targets_Enrichment-Unnamed_316
Caption: goal, we first performed enrichment analyses on the lists of the known targets of **4**  Supplemental data file 4. GO analyses of TFs KLF4, MITF, NR3C1, and SOX2. (XLSX 2673 kb)
Genes (9): ACVR2B, ARID3A, ITGA5, LHB, MAN1B1, MGST3, MSX2, PARD6B, SCFD1

Column: 427_2023_709_MOESM4_ESM.xlsx-KLF4_Targets_Enrichment-Unnamed_317
Caption: goal, we first performed enrichment analyses on the lists of the known targets of **4**  Supplemental data file 4. GO analyses of TFs KLF4, MITF, NR3C1, and SOX2. (XLSX 2673 kb)
Genes (9): ARSI, CAMK2B, CCNE2, CFC1, DTL, FZR1, KLF4, PIK3R1, SDC3

Column: 427_2023_709_MOESM4_ESM.xlsx-KLF4_Targets_Enrichment-Unnamed_318
Caption: goal, we first performed enrichment analyses on the lists of the known targets of **4**  Supplemental data file 4. GO analyses of TFs KLF4, MITF, NR3C1, and SOX2. (XLSX 2673 kb)
Genes (8): APOE, CCNE1, CRHR1, GTF2A1, PARD6A, PML, POFUT4, ST6GALNAC6

Column: 427_2023_709_MOESM4_ESM.xlsx-KLF4_Targets_Enrichment-Unnamed_319
Caption: goal, we first performed enrichment analyses on the lists of the known targets of **4**  Supplemental data file 4. GO analyses of TFs KLF4, MITF, NR3C1, and SOX2. (XLSX 2673 kb)
Genes (9): B4GALT5, FXR1, GNPDA1, HDAC5, LHB, MEIS1, POLR2A, RCE1, TBL1XR1

Column: 427_2023_709_MOESM4_ESM.xlsx-KLF4_Targets_Enrichment-Unnamed_320
Caption: goal, we first performed enrichment analyses on the lists of the known targets of **4**  Supplemental data file 4. GO analyses of TFs KLF4, MITF, NR3C1, and SOX2. (XLSX 2673 kb)
Genes (9): APH1A, COX19, KLF5, PIK3R1, SH3BP1, SMARCD1, SPTBN1, USP13, ZNF616

Column: 427_2023_709_MOESM4_ESM.xlsx-KLF4_Targets_Enrichment-Unnamed_321
Caption: goal, we first performed enrichment analyses on the lists of the known targets of **4**  Supplemental data file 4. GO analyses of TFs KLF4, MITF, NR3C1, and SOX2. (XLSX 2673 kb)
Genes (8): CARM1, CYP27B1, NTNG2, PGS1, PRKAA1, PSMD14, RAB1A, RBBP4

Column: 427_2023_709_MOESM4_ESM.xlsx-KLF4_Targets_Enrichment-Unnamed_322
Caption: goal, we first performed enrichment analyses on the lists of the known targets of **4**  Supplemental data file 4. GO analyses of TFs KLF4, MITF, NR3C1, and SOX2. (XLSX 2673 kb)
Genes (9): BRIP1, CYP27B1, GTF2A2, INSM1, NOP2, RBBP5, SIAH2, TAF6, USP15

Column: 427_2023_709_MOESM4_ESM.xlsx-KLF4_Targets_Enrichment-Unnamed_323
Caption: goal, we first performed enrichment analyses on the lists of the known targets of **4**  Supplemental data file 4. GO analyses of TFs KLF4, MITF, NR3C1, and SOX2. (XLSX 2673 kb)
Genes (7): CAMK2D, DGUOK, NDRG1, P2RY2, SIAH1, SPTBN1, UHRF2

Column: 427_2023_709_MOESM4_ESM.xlsx-KLF4_Targets_Enrichment-Unnamed_324
Caption: goal, we first performed enrichment analyses on the lists of the known targets of **4**  Supplemental data file 4. GO analyses of TFs KLF4, MITF, NR3C1, and SOX2. (XLSX 2673 kb)
Genes (7): BRIP1, DCTN2, IGF2, POLR2D, SRC, SUPT6H, YES1

Column: 427_2023_709_MOESM4_ESM.xlsx-KLF4_Targets_Enrichment-Unnamed_325
Caption: goal, we first performed enrichment analyses on the lists of the known targets of **4**  Supplemental data file 4. GO analyses of TFs KLF4, MITF, NR3C1, and SOX2. (XLSX 2673 kb)
Genes (7): BCL11A, DCTN4, E2F1, MYO5A, NUP160, POLDIP3, SGPL1

Column: 427_2023_709_MOESM4_ESM.xlsx-KLF4_Targets_Enrichment-Unnamed_326
Caption: goal, we first performed enrichment analyses on the lists of the known targets of **4**  Supplemental data file 4. GO analyses of TFs KLF4, MITF, NR3C1, and SOX2. (XLSX 2673 kb)
Genes (7): CCNB1, GNG12, IGF2BP1, MYO5A, PPCS, SRSF1, USP12

Column: 427_2023_709_MOESM4_ESM.xlsx-KLF4_Targets_Enrichment-Unnamed_327
Caption: goal, we first performed enrichment analyses on the lists of the known targets of **4**  Supplemental data file 4. GO analyses of TFs KLF4, MITF, NR3C1, and SOX2. (XLSX 2673 kb)
Genes (7): ARSI, CCT6A, CXXC1, LEF1, PARP16, POLR2E, UBB

Column: 427_2023_709_MOESM4_ESM.xlsx-KLF4_Targets_Enrichment-Unnamed_328
Caption: goal, we first performed enrichment analyses on the lists of the known targets of **4**  Supplemental data file 4. GO analyses of TFs KLF4, MITF, NR3C1, and SOX2. (XLSX 2673 kb)
Genes (7): AIMP2, CXXC1, FYN, GNG12, INPP5K, TULP4, UBC

Column: 427_2023_709_MOESM4_ESM.xlsx-KLF4_Targets_Enrichment-Unnamed_329
Caption: goal, we first performed enrichment analyses on the lists of the known targets of **4**  Supplemental data file 4. GO analyses of TFs KLF4, MITF, NR3C1, and SOX2. (XLSX 2673 kb)
Genes (7): APOE, CSK, FBXL8, FOXK1, PARP14, PMAIP1, U2AF1

Column: 427_2023_709_MOESM4_ESM.xlsx-KLF4_Targets_Enrichment-Unnamed_330
Caption: goal, we first performed enrichment analyses on the lists of the known targets of **4**  Supplemental data file 4. GO analyses of TFs KLF4, MITF, NR3C1, and SOX2. (XLSX 2673 kb)
Genes (7): COX14, E2F4, HMGCLL1, MLLT3, MSRA, RNF7, SRPK1

Column: 427_2023_709_MOESM4_ESM.xlsx-KLF4_Targets_Enrichment-Unnamed_331
Caption: goal, we first performed enrichment analyses on the lists of the known targets of **4**  Supplemental data file 4. GO analyses of TFs KLF4, MITF, NR3C1, and SOX2. (XLSX 2673 kb)
Genes (7): DECR1, DLL1, E2F5, EXT1, NOD2, RPS25, TFAP2A

Column: 427_2023_709_MOESM4_ESM.xlsx-KLF4_Targets_Enrichment-Unnamed_332
Caption: goal, we first performed enrichment analyses on the lists of the known targets of **4**  Supplemental data file 4. GO analyses of TFs KLF4, MITF, NR3C1, and SOX2. (XLSX 2673 kb)
Genes (7): CBX8, HNRNPA1, PCK2, RPS25, RPS28, THBS1, THBS2

Column: 427_2023_709_MOESM4_ESM.xlsx-KLF4_Targets_Enrichment-Unnamed_333
Caption: goal, we first performed enrichment analyses on the lists of the known targets of **4**  Supplemental data file 4. GO analyses of TFs KLF4, MITF, NR3C1, and SOX2. (XLSX 2673 kb)
Genes (7): AURKB, POLA2, POLR2I, RPS29, SMAD2, SURF1, TTL

Column: 427_2023_709_MOESM4_ESM.xlsx-KLF4_Targets_Enrichment-Unnamed_334
Caption: goal, we first performed enrichment analyses on the lists of the known targets of **4**  Supplemental data file 4. GO analyses of TFs KLF4, MITF, NR3C1, and SOX2. (XLSX 2673 kb)
Genes (7): PYCR2, RNF2, RPL27A, RPS28, SH2B3, TFAP2B, THBS1

Column: 427_2023_709_MOESM4_ESM.xlsx-KLF4_Targets_Enrichment-Unnamed_335
Caption: goal, we first performed enrichment analyses on the lists of the known targets of **4**  Supplemental data file 4. GO analyses of TFs KLF4, MITF, NR3C1, and SOX2. (XLSX 2673 kb)
Genes (7): AURKB, CALU, HSPD1, PARP16, RPS29, TFAP2C, WASF2

Column: 427_2023_709_MOESM4_ESM.xlsx-KLF4_Targets_Enrichment-Unnamed_336
Caption: goal, we first performed enrichment analyses on the lists of the known targets of **4**  Supplemental data file 4. GO analyses of TFs KLF4, MITF, NR3C1, and SOX2. (XLSX 2673 kb)
Genes (7): ARTN, CBX5, EIF4B, FBXL3, FZR1, GNG12, RNF2

Column: 427_2023_709_MOESM4_ESM.xlsx-KLF4_Targets_Enrichment-Unnamed_337
Caption: goal, we first performed enrichment analyses on the lists of the known targets of **4**  Supplemental data file 4. GO analyses of TFs KLF4, MITF, NR3C1, and SOX2. (XLSX 2673 kb)
Genes (7): ASB16, CPSF6, PABPN1, PARP14, RPL27A, RPS20, SH2B2

Column: 427_2023_709_MOESM4_ESM.xlsx-KLF4_Targets_Enrichment-Unnamed_338
Caption: goal, we first performed enrichment analyses on the lists of the known targets of **4**  Supplemental data file 4. GO analyses of TFs KLF4, MITF, NR3C1, and SOX2. (XLSX 2673 kb)
Genes (7): CALR, CDC16, DCAF17, PAICS, POLR2A, POU2F1, SH2B1

Column: 427_2023_709_MOESM4_ESM.xlsx-KLF4_Targets_Enrichment-Unnamed_339
Caption: goal, we first performed enrichment analyses on the lists of the known targets of **4**  Supplemental data file 4. GO analyses of TFs KLF4, MITF, NR3C1, and SOX2. (XLSX 2673 kb)
Genes (7): CALM1, EXT1, PPP1R14A, RAB20, RBBP4, RPS20, SMAD3

Column: 427_2023_709_MOESM4_ESM.xlsx-KLF4_Targets_Enrichment-Unnamed_340
Caption: goal, we first performed enrichment analyses on the lists of the known targets of **4**  Supplemental data file 4. GO analyses of TFs KLF4, MITF, NR3C1, and SOX2. (XLSX 2673 kb)
Genes (6): AIMP2, CALR, RBBP5, RPS23, SMOX, TGFB1

Column: 427_2023_709_MOESM4_ESM.xlsx-KLF4_Targets_Enrichment-Unnamed_341
Caption: goal, we first performed enrichment analyses on the lists of the known targets of **4**  Supplemental data file 4. GO analyses of TFs KLF4, MITF, NR3C1, and SOX2. (XLSX 2673 kb)
Genes (7): CALM1, CBX4, CYP26A1, MRPS17, PCDH7, POLR2D, RAB23

Column: 427_2023_709_MOESM4_ESM.xlsx-KLF4_Targets_Enrichment-Unnamed_342
Caption: goal, we first performed enrichment analyses on the lists of the known targets of **4**  Supplemental data file 4. GO analyses of TFs KLF4, MITF, NR3C1, and SOX2. (XLSX 2673 kb)
Genes (7): CDC42BPB, CPSF1, ERBB2, PCSK2, RAB24, RPS23, RPS25

Column: 427_2023_709_MOESM4_ESM.xlsx-KLF4_Targets_Enrichment-Unnamed_343
Caption: goal, we first performed enrichment analyses on the lists of the known targets of **4**  Supplemental data file 4. GO analyses of TFs KLF4, MITF, NR3C1, and SOX2. (XLSX 2673 kb)
Genes (7): ACER1, E2F1, MAN1C1, MRPS15, PCSK2, PTPN12, UBE2C

Column: 427_2023_709_MOESM4_ESM.xlsx-KLF4_Targets_Enrichment-Unnamed_344
Caption: goal, we first performed enrichment analyses on the lists of the known targets of **4**  Supplemental data file 4. GO analyses of TFs KLF4, MITF, NR3C1, and SOX2. (XLSX 2673 kb)
Genes (7): ALDH6A1, AP2A1, BAIAP2, CBX3, EEF2KMT, POLR2E, UBXN1

Column: 427_2023_709_MOESM4_ESM.xlsx-KLF4_Targets_Enrichment-Unnamed_345
Caption: goal, we first performed enrichment analyses on the lists of the known targets of **4**  Supplemental data file 4. GO analyses of TFs KLF4, MITF, NR3C1, and SOX2. (XLSX 2673 kb)
Genes (7): ALYREF, FEM1C, GFM2, MAGT1, PML, RBBP8, RPS28

Column: 427_2023_709_MOESM4_ESM.xlsx-KLF4_Targets_Enrichment-Unnamed_346
Caption: goal, we first performed enrichment analyses on the lists of the known targets of **4**  Supplemental data file 4. GO analyses of TFs KLF4, MITF, NR3C1, and SOX2. (XLSX 2673 kb)
Genes (7): CBX2, E2F4, MAP1LC3B, MRPS10, NUP43, RPS29, VAPA

Column: 427_2023_709_MOESM4_ESM.xlsx-KLF4_Targets_Enrichment-Unnamed_347
Caption: goal, we first performed enrichment analyses on the lists of the known targets of **4**  Supplemental data file 4. GO analyses of TFs KLF4, MITF, NR3C1, and SOX2. (XLSX 2673 kb)
Genes (7): APOC1, CPSF3, DCAF10, E2F5, NDUFAF4, OTUD7B, XPO1

Column: 427_2023_709_MOESM4_ESM.xlsx-KLF4_Targets_Enrichment-Unnamed_348
Caption: goal, we first performed enrichment analyses on the lists of the known targets of **4**  Supplemental data file 4. GO analyses of TFs KLF4, MITF, NR3C1, and SOX2. (XLSX 2673 kb)
Genes (7): CNOT10, CYP2S1, GNGT2, MAGT1, MTA2, PTPN6, UGGT1

Column: 427_2023_709_MOESM4_ESM.xlsx-KLF4_Targets_Enrichment-Unnamed_349
Caption: goal, we first performed enrichment analyses on the lists of the known targets of **4**  Supplemental data file 4. GO analyses of TFs KLF4, MITF, NR3C1, and SOX2. (XLSX 2673 kb)
Genes (7): ANKRD9, BCAR1, C1QBP, MBTPS1, POLR2I, POU2F2, RPL27A

Column: 427_2023_709_MOESM4_ESM.xlsx-KLF4_Targets_Enrichment-Unnamed_350
Caption: goal, we first performed enrichment analyses on the lists of the known targets of **4**  Supplemental data file 4. GO analyses of TFs KLF4, MITF, NR3C1, and SOX2. (XLSX 2673 kb)
Genes (7): AHCYL1, E2F7, NANP, NDUFAF5, NOP58, PARP6, SMAD7

Column: 427_2023_709_MOESM4_ESM.xlsx-KLF4_Targets_Enrichment-Unnamed_351
Caption: goal, we first performed enrichment analyses on the lists of the known targets of **4**  Supplemental data file 4. GO analyses of TFs KLF4, MITF, NR3C1, and SOX2. (XLSX 2673 kb)
Genes (7): E2F8, GALNT1, GNGT2, HDAC10, MAP4K2, NDUFAF3, NR4A2

Column: 427_2023_709_MOESM4_ESM.xlsx-KLF4_Targets_Enrichment-Unnamed_352
Caption: goal, we first performed enrichment analyses on the lists of the known targets of **4**  Supplemental data file 4. GO analyses of TFs KLF4, MITF, NR3C1, and SOX2. (XLSX 2673 kb)
Genes (7): CCP110, RPS20, SEC13, TAF10, TDRD1, TMED3, ZNF189

Column: 427_2023_709_MOESM4_ESM.xlsx-KLF4_Targets_Enrichment-Unnamed_353
Caption: goal, we first performed enrichment analyses on the lists of the known targets of **4**  Supplemental data file 4. GO analyses of TFs KLF4, MITF, NR3C1, and SOX2. (XLSX 2673 kb)
Genes (7): CALM1, CRKL, FBXL19, NR4A1, PARP1, SPTAN1, ZNF184

Column: 427_2023_709_MOESM4_ESM.xlsx-KLF4_Targets_Enrichment-Unnamed_354
Caption: goal, we first performed enrichment analyses on the lists of the known targets of **4**  Supplemental data file 4. GO analyses of TFs KLF4, MITF, NR3C1, and SOX2. (XLSX 2673 kb)
Genes (7): BMP2, CDC20, MGA, RAB8A, RPS23, TUBB, USP22

Column: 427_2023_709_MOESM4_ESM.xlsx-KLF4_Targets_Enrichment-Unnamed_355
Caption: goal, we first performed enrichment analyses on the lists of the known targets of **4**  Supplemental data file 4. GO analyses of TFs KLF4, MITF, NR3C1, and SOX2. (XLSX 2673 kb)
Genes (7): ADRM1, COX7B, GDNF, RAB8B, SOX2, TAF10, TOP3A

Column: 427_2023_709_MOESM4_ESM.xlsx-KLF4_Targets_Enrichment-Unnamed_356
Caption: goal, we first performed enrichment analyses on the lists of the known targets of **4**  Supplemental data file 4. GO analyses of TFs KLF4, MITF, NR3C1, and SOX2. (XLSX 2673 kb)
Genes (7): CCT3, FBXL18, NABP1, RHOG, RPS6KA3, SLC44A3, TXNRD1
